Source: Rummagene, which extracts columns of genes from supplementary tables. Genes are given as human symbols even where the study used another organism, and not in the table's order.

Genes (12): TGFB1 CXCL8 TLR2 TLR6 TLR10 TNF FOXP3 TLR4 CLDN1 CLDN4 IL10 OCLN
Column: 12864_2016_Article_2957.nxml--Unnamed_0; 12864_2016_2957_MOESM10_ESM.xlsx-Sheet1-Gene
Caption: expression and bacterial colonization during early life, a Pearson’s correlation analysis was performed between **1**  Correlation between content-and tissue-associated total bacteria population and host gene expressionJED7TLR2TLR4TLR6TLR10CLDN1CLDN4OCLNIL8IL10TGFBTNFAFOXP3

Genes (851): MERTK STAT3 IKBKE PTGES2 APOA4 PPARG CXCL10 EEA1 IFI44 GPER1 P2RX7 REG3G TSC22D3 TFR2 ITGAL CLINT1 AFF3 PAG1 ADK LMNA GAB4 FERMT1 EXPH5 CPA3 IGF2BP2 SLC40A1 SOX6 PCDH1 FAF1 RNF34 SIGLEC10 PSMD11 ADORA2A ELP1 CD53 HDAC6 ZFP36L2 ENDOG CCL8 ZC3H12A KLHL13 SDF2L1 DST ZBTB46 PLXNA3 FNDC3A ADAM10 P2RY1 NR1H4 RAB8B CEP55 NOXA1 MPZL2 STON2 KLF4 IGSF9 TCIRG1 GPR183 CD22 MST1R MFAP2 BATF2 FCHO2 FGFR4 CNTNAP1 FGF7 ABCA1 ARL6 LEAP2 TRPV4 PFN2 COL8A1 RASGRP2 WAS SOAT2 SLC1A1 HAND1 GFI1 PFKP MASP2 FAM3D ESPL1 TMEM176B CD79A C1QTNF6 PPP1R15A GCNT1 DOCK5 PIK3CB CD79B AGO4 ECSCR RSAD2 TSPO AMIGO3 UBD DPP4 KIF2C SOCS7 HSPB1 COPS9 PACSIN2 IL21R CD5 KIF20A MX2 HMOX1 SPA17 TUT4 PNPLA8 TNFRSF21 MADCAM1 RAB11A PTPN22 BCL2L1 SYT5 RUBCN BST1 CCL20 POLM ALPL CUBN EFNA1 NLK NFKBIB CXCR4 RUNX1T1 CBLB S100A10 JARID2 IL15RA FLRT3 APC REL GATAD2A SNCA PSMF1 IFIT2 ALG1 HABP4 ATP2A3 NEK6 C2 NRXN1 TIPE1 CCNB2 C1RL TAGAP CD40 IFI27 SERPINA5 CR2 ITK ADAMTS1 C2CD4A HERC5 IL23A MPZL3 WWP1 PRDM1 TNFRSF11B FMOD SCD5 B2M PTK2B MECOM PDCD5 PSMA6 HPGD MAST2 CCN2 CTSA APOA1 MGST2 AIF1 DGKE SSX2IP ZNF148 ABCA7 C1QTNF3 GBP5 LTF GDF1 CYTIP AAK1 SECTM1 C1R DTX1 VAV1 LAMC1 ADIPOQ CCL22 SLC3A2 CLU TRAF1 PLD2 C5 CCN5 DENND1A NANS AGAP3 FCHSD2 CD19 GSK3B SMAD7 THEM4 MME MST1 ADA AGER MALL NCKAP1 GCNT3 LAMC2 IGF1R STK26 CREB3 CBFB ZNF335 IRF7 PTPRK ERO1A CCR9 IFITM2 LPP AXL CCL14 MX1 MAMDC2 CLEC10A PTPN14 PPP2R3C IL34 TCAIM BRPF3 FKBP2 IL2RG FOS FANCF MAF DAB1 RPS6KA5 TFF2 VAV2 PIK3R1 ITGA6 IFNAR2 IGLL1 CLDN3 CFP LMBR1L SLC4A7 TMEM176A SIT1 MR1 SLAMF7 JAK3 HHEX TNC LIMS2 RHOC PPARD CD38 IFIH1 SLC7A7 TIMD4 MAMDC4 CCK LTB CD81 FCHO1 POLR3H PSME2 ITGB7 FNDC3B APOC2 EDN2 PRNP TBXAS1 C6 CADPS2 CXCL17 PLEKHA7 IL36RN GAB3 CCL19 KIF5A C4BPA GNG12 NKG7 PRDM16 OLFM4 SLCO2A1 F11R PSMB9 IDO1 FKBP5 ITGA5 SLC2A4 TRAF5 ABCA5 ACHE F13A1 CD8A C1QC JMY TUBA4A MARK4 FCGRT LAG3 IL6R TROAP SKI LDLRAP1 FERMT3 CBL NLRP3 ITGA10 PTPRE ISLR F2RL1 FYN PAWR IGF2BP3 CXCL6 CFD FCGR3A SIGLEC1 CARD9 CDH17 AURKC SRGN PCBP2 HIVEP3 MEGF10 PACSIN3 CFH MIB1 CTSB SPOCK1 APOC3 NFKBIZ CENPE PLA2G2A LGMN ARHGEF5 LDLR PYCARD CASP3 LPXN VPREB3 LAT TRIM31 HIPK2 GIMAP5 NR1D1 GNA13 SASH3 IRS1 ITGB5 DUOX2 CXCL9 ZBP1 IL1RN CIITA PDGFA LAT2 DRAM2 PLCG2 ARHGDIA PHLDA1 NCOR2 RAB22A LRIG1 ADGRV1 CD6 PIP5K1C SYT7 EPHA4 BBS2 TIMP1 PRKG1 BCL3 ADM SPTBN2 CASP7 ZFAND6 VAV3 FAN1 CEACAM1 RIGI MYH10 EIF2AK2 SCARB1 SEMA5A AMN NEDD9 EMP2 JAML IL2RA AOAH PRDX1 PBLD SGK1 MSR1 NUP210 NLRC5 MTMR4 BPI DENND6A IRF4 CSRNP1 CD48 ARFGEF2 CD74 ATG12 ITGB4 IL1RAP CDH16 ZBTB16 FOXS1 MYB LRP2 SMAGP HLA-DMB CREBBP CXCL3 TRPM4 NFATC3 FLVCR2 PPP1CC SLC16A1 PLAU CCR10 BAIAP2 VEGFA NUGGC TIPE2 CDC25B EGR1 CBLL1 DGKQ TIMP4 PIGR JAG1 DCTN3 DAD1 LRIG3 CLDN4 LRP6 STEAP2 IFI6 SNX2 CTSL MICALL1 GZMA FAIM ACOX1 PDX1 CD27 CYBA PIR LAMB3 ALDOA LIFR LBP FOXO4 PSMC2 ADAMDEC1 AGT PIK3C2A CLDN15 CSK WNT11 NFKBID TRIL BCL9 MMP1 CD244 NGFR SMAD4 NHERF1 CD4 SERPING1 AQP3 SEMA4F GPD1 SLC11A2 SCARA5 MEIS2 CCL25 CNTN1 NAIP USP18 CEACAM18 DAB2 PTPRF CD96 LENG9 SIGIRR AMIGO1 CFTR SLC7A8 PHLPP2 SPI1 MCL1 LCP2 EFNB2 EZR C1QTNF1 IFI30 KYNU JUNB ADAR LPL GSTP1 TAP1 SYTL1 SNX33 ZNF385A AKR1C3 VNN1 PCDH18 COL13A1 B3GNT5 PLPP3 IFI44L LY6E FGG PTK7 PDGFRB ICAM1 ADRA2B PPARGC1A PRKX LGALS4 C3AR1 PNPT1 ALAD RAB11FIP3 LRP12 COL4A6 ARHGAP5 CD7 NT5E PFN1 XAF1 BLNK IKZF3 INHBA KIF3A ARHGEF2 MICAL3 CDH13 GAL SPDEF FZD4 PEG10 IRAG2 BCL2L14 FBXW5 DYNLL1 TREX1 MAL2 HAPLN3 DES PDZD2 KIF15 S100A13 RNF128 P2RX4 FUCA2 IGSF23 PTGER4 CITED2 PALM3 ABCC2 FCAMR PRKCZ MAP3K8 IFIT1 PIK3C2G CLOCK ENPP2 LAMP1 ACTB DDR1 THY1 C1QB KANK2 FOXO3 SLA2 MMD PSTPIP1 CD248 SOCS3 LY86 SYTL2 PSMB8 GLG1 CXCR6 CD83 PPIC NEK7 LRFN3 FXYD5 LGALS1 LMO4 METTL13 SIRT2 CHL1 TRIM25 CYTH3 ABL2 EPS15L1 ATP1B1 FES LNP1 RAB7B ISG15 TESPA1 KIF22 IP6K2 ZFYVE26 KIRREL1 CD209 PRKCSH DNASE1L3 LAMA2 NME1 DGKA SERPINF2 GIMAP1 IGF2R DUSP3 TRPV6 STX7 F3 ID1 PSMA2 CTSW PTGR1 GPRC5B IDE F2RL3 ARHGEF11 PDLIM5 ACSF2 LGALS3 NDRG1 PRLR LARGE2 PTGS1 PRKAB2 HDAC4 PARP9 CBR1 CASK NCKAP1L DLK2 ACE IRF1 SNX27 UBQLN1 RET KPNA2 TNFAIP2 SLC7A6 POLR3C AP1S1 VSIG10 SLC13A2 BTNL2 TFRC ITGAE OVOL2 FANCI BNIP3 STING1 RELN RAC2 RALB AGPAT2 ACE2 CTSF STON1 NDN IL18BP DMBT1 PROCR STAT2 MAP3K1 CDH2 PKN2 CLDN5 CCR7 THNSL2 ITIH4 STAT1 BMP2 PAFAH2 HRH1 C1S WIPF3 ANO6 IL22RA1 FUT8 CGREF1 PGGHG GZMB ITPR3 FGFR3 CLEC6A BIRC5 PLK1 MMP9 MAFB DOCK8 COMT LSP1 MARK1 GP2 RBP4 OAS2 RAB17 IL12RB1 PIKFYVE CDON TNFSF10 GHRL C1QA PLAC8 SEC61G IRF3 CXCL13 THBS4 TGFB3 SFTPD MCAM STX1A ISG20 PNP RELB S100A14 CCL21 PDCD4 PML PSMG3 C3 RARRES2 IFITM3 IL18 LEF1 CFL1 SEC13 SORL1 USP20 NCKIPSD RAB11FIP4 AIFM2 ZAP70 IFI27L2 CORO1A TNFSF13 CYFIP2 MMRN1 LNPEP SPECC1 ENPP1 FRS2 DCBLD1 F8 CCND3 MS4A1 MTHFR PLA2G4F BAMBI DAB2IP PPARA TAOK1 ESM1 APOB UBA7 DYNLL2 PRELID1 CHI3L1 PDE3A IFNLR1 EMB F7 GAS1 ARHGAP45 FANCD2 METRNL CERCAM IFIT3 CPXM2 MYBPC2 TRIM38 MAP2K2 SGPL1 BCAP31 ECM1 PRKCE KRT8 IL33R CELSR1 CDKN1A IFI35 PDPK1 SMOC2 LAMA5 PRKCA HTATIP2 TMSB4X CD86 RAB32 UBE3C CD52 RIPK3 SOCS6 VMP1 ROCK2 FNIP1 JCHAIN F5 KIT CMPK2 CXCL16 ONECUT2 CCL28 ADAMTS12 MZB1 VWF AMOTL1 CFI IHH LGALS3BP TNXB FCMR PKP4 TPM1 BIN1 CDKN1C UGT1A1 IMPDH1 C8G LIPA ASXL2 SMAD6 IFIT5
Column: 12864_2016_2957_MOESM7_ESM.xlsx-JE-temporal-DE-immune-genes-Unnamed_2

Genes (44): KCTD7 SLC7A6 SLC11A2 RAB22A FCHO2 CSK SEMA4F F3 UBE3C LAPTM4A TOR1AIP2 MYBL2 RMND5A JMY CAV1 DHCR24 TIMP3 TSPAN6 PIM2 GNS HACD3 CLDN4 RAPGEFL1 CXCL8 ARHGDIA CLDN1 JPT1 TOMM34 SLC31A1 CAMK2N1 TRIM2 RHOB NLRP3 PDCD4 MAPRE3 PFN2 FBXL2 CCN2 TNFRSF21 ASH1L BIRC3 LCORL SRM ADIPOR2
Column: 12864_2016_2957_MOESM9_ESM.xlsx-JE-DE-miRNA-Target_gene

Paper: PMC4981982
